Gene lists read by software from the paper's tables and supplementary files (Rummagene). Names were converted to human gene symbols, whatever the organism studied; row order is not kept.

Genes (19): ALB CCL2 CSF2 EGFR ICAM1 IFNG IGF1 IL10 IL17A IL1B IL2 IL4 IL6 INS JUN MAPK1 PTGS2 TNF TP53
Column: medscimonit-27-e927421.nxml--Targets_name
Caption: pivotal hub that played a vital part within the PPI network. Consequently, 19 targets (**Table 2**)  Degree values of core targets for Ephedrae Herba-Cinnamomi Ramulus couplet medicines (MGCM) against psoriasisALBTNFIL6TP53MAPK1INSIL10IL1BEGFRPTGS2JUNIL4IGF1IL2IFNGCCL2ICAM1IL17ACSF2

Paper: PMC7852043
